Paper: PMC10818064 (part 2 of 3)
Source: Rummagene, which extracts columns of genes from supplementary tables. Genes are given as human symbols even where the study used another organism, and not in the table's order.

Column: JCB_202305087_TableS2.xlsx-CLPB_KO_HS_Sup-Gene_names
Genes (610): SIRT3, COQ5, FKBP10, COASY, BNIP1, SLC25A13, TOMM22, COQ8A, ABHD11, ECI2, PRDX4, HNRNPK, MRPS9, UQCR10, YME1L1, STOML2, GFER, CALR, MRPL27, UNG, MTIF3, CRYZ, GSTK1, MRPL48, FXN, MRPL50, NDUFB1, MRPL2, HARS2, MRM3, BAK1, PUS1, CLYBL, SCO1, APOOL, THG1L, NDUFA6, NDUFV1, GLS, MRPS28, NDUFA5, ACAT1, COQ9, P4HB, GOT2, MPST, YRDC, SLC25A30, MFN2, AK4, COA6, SLC25A6, PRDX3, PITRM1, BCKDHA, PDHB, FAHD1, MRPS35, GCDH, NDUFAF2, CHCHD3, DHTKD1, PYCR1, MRPS33, ALDH7A1, COX6C, GFM1, RUVBL2, GLDC, C8orf82, OXCT1, OGDH, AUH, ECHS1, MRPL58, MT-CO1, DLST, MMAB, SURF1, LIG3, CS, MRPL32, SSBP1, GPT2, MRPS15, NDUFV2, NDUFV3, COA7, MRPL21, NNT, UQCC1, IVD, MRPL3, VDAC2, ATP5PB, NDUFA8, MRPL37, MGME1, FKBP4, MMUT, COX4I1, MRPL19, HINT2, GCAT, PCCA, TST, SYNJ2BP, GUK1, RCN2, TXNRD2, SPRYD4, TMEM126A, PPIF, CYB5B, DNMT1, SH3GLB1, AASS, NDUFS2, FDXR, NDUFAF3, PTGES2, GDAP1, MRPL38, AK2, YARS2, SMDT1, CYB5R3, PTRH2, PDK2, MRPL55, UBA1, CPT2, MRPS7, MCCC1, TMEM70, RARS2, PDHX, ATP5MK, TAMM41, TOMM20, ACADSB, HSD17B10, NDUFS3, KYAT3, ALDH3A2, ISOC2, PC, NIF3L1, MT-ND5, SUPV3L1, MRPS25, RIDA, DAP3, BAX, ATP5F1D, MRPL51, ATP5MG, OXNAD1, PARS2, MRPS18A, LYRM4, ACSF3, NDUFA9, L2HGDH, ATP5F1A, SDHAF1, PMPCB, QRSL1, AK3, POLRMT, MARS2, BCKDHB, COQ3, TOMM34, MTX2, TIMM17B, NDUFA10, MRPS31, MPC2, CARS2, NLN, VDAC1, ABCB10, DHODH, MECR, SLIRP, PPOX, HSPD1, PTPMT1, FECH, MIX23, OPA3, SAMM50, MRPL4, TRMU, SLC25A3, ACAA2, PDK1, MTHFD1L, ALDH18A1, MACROD1, TMEM11, NDUFA2, COX7A2L, PLPBP, ELAC2, GPD2, UQCRQ, MTX1, GATB, MRPL22, CISD1, OPA1, KARS1, CLPX, MRPL47, ATP5PD, TACO1, SDHA, MARCHF1, PHB1, SLC25A12, PDE12, NDUFB6, DLAT, TIMMDC1, ACO2, NDUFB9, ME2, GFM2, HSPE1, NDUFAF4, STAT3, NDUFS1, PDHA1, MRPS6, MRPS21, SLC25A21, GTPBP3, CKMT1A, NDUFB11, SDHB, SCO2, ALDH2, TARS2, TIMM21, NT5DC2, CLPP, TTC19, FLVCR1, HCCS, MRRF, SLC25A19, MCUB, RPS3, NIPSNAP3A, THNSL1, MRPL13, PTCD3, MRPL44, ERAL1, PIN4, ATPAF1, COA3, NDUFA7, NDUFB10, MT-CO3, CHCHD6, MICU1, COX5A, ATP5ME, NDUFAF7, ACAD11, PAM16, MRPS24, PARP1, NUDT19, ECH1, OXSM, TUFM, MRPL14, HSCB, OCIAD2, ALDH6A1, COX15, SLC25A36, MARCHF2, HDHD5, TOMM70, ACAD9, GRPEL1, MCU, BCKDK, ALDH9A1, MRPS17, GPX4, DNAJC11, HIBCH, AFG3L2, AIFM1, ABHD10, SLC25A4, TFB2M, MRPL28, UQCRC2, MTFR1, FASTKD5, LAP3, NADK2, TFB1M, MRPL16, SCP2, MRPL20, SLC25A10, MRPS2, PLD6, ABCB7, ARG2, HADH, MRPS18B, MRPL1, COA1, MRPS12, SUCLG2, MRPS5, NDUFS4, GHITM, RAB35, PARL, SLC25A20, FDX1, SFXN4, AGK, REXO2, LRRC59, C1QBP, APOO, ACSS1, MTHFD2, VDAC3, NAXE, DNM1L, PPA2, MRPS10, ATP5IF1, SRC, GLRX5, GSR, COQ6, SPNS1, NME4, CCDC51, TFAM, PSEN1, IDE, TSPO, SUCLA2, FKBP8, TEFM, MCCC2, DIABLO, PAICS, TOMM40, NDUFS8, MRPL24, AARS2, GRPEL2, HIGD1A, TIMM50, FEN1, GCSH, RHOT2, VARS2, UQCRH, ETFA, MRPS34, ETHE1, ISCA1, CNP, POLG, PTCD1, FLAD1, SOD2, MRPL46, RTN4IP1, KGD4, SLC30A9, TIMM13, GRHPR, ISCU, MRPL43, CPOX, NDUFB3, TXN2, MYH9, FOXRED1, MRPL23, XPNPEP3, DLD, COX6B1, IDH2, PDK3, FARS2, ACADM, MRPL15, CYC1, SLC25A11, PHB2, STX17, PARK7, MRPL9, CDK1, DNAJA3, LAMC1, FAM162A, NDUFS6, MFN1, MRPL12, EARS2, CBR4, SLC25A5, HSPA9, IDH3B, MYO19, SLC25A32, VWA8, NFS1, NDUFA13, NDUFA12, ATP5F1C, NFU1, TIMM44, IMMT, CYCS, ATP5MF, RPUSD3, NDUFB4, PGAM5, MRPS16, ALDH4A1, ATP5PF, ARMC10, BCS1L, MPC1, MRPS22, OCIAD1, ACSL1, SFXN1, IARS2, LONP1, RMDN3, MRPL39, PNPT1, ECHDC1, MFF, MTIF2, ROMO1, SHMT2, MRPS30, MRPL54, HAGH, FIS1, ACADS, TMEM65, SNAP29, CHCHD4, PCCB, GADD45GIP1, TSFM, IDH3G, IBA57, MRPL40, COX5B, MRPL11, FHL1, PCK2, MTRF1L, MIPEP, ATAD3A, NDUFB5, NIPSNAP1, LARS2, ABCB6, EMC8, SUCLG1, HTRA2, HADHB, ENDOG, PMPCA, PREPL, TOMM7, RHOT1, ACLY, DNAJC19, NT5DC3, MICU2, MALSU1, NARS2, PYCR2, NDUFAF1, NIPSNAP2, SARS2, MTCH1, MPV17, HADHA, ATAD3B, FH, COXFA4, COX7A2, ACADVL, MT-ND1, MRPL41, ECI1, MRPS14, DARS2, LYRM7, NDUFS5, UQCC2, RMND1, COQ8B, BCAT2, NDUFS7, MTFP1, ETFDH, MRPL10, OSGEPL1, ACSF2, HAX1, FASTKD2, LRPPRC, TRNT1, ATP5PO, MAOA, GTPBP10, DUT, MIEF1, OAT, UQCRB, POLDIP2, MCAT, MRPL42, MRPS26, COX11, TRAP1, APEX1, TRMT10C, LACTB, SQOR, HMGCL, MRPL18, MTCH2, DHX30, HSDL2, GRSF1, SLC35F6, SPG7, MRPL17, MRS2, MRPL49, AGPAT5, ALDH5A1, AKAP1, LETM1, ATPAF2, ACOT9, SLC25A15, HEBP1, ACP6, MT-ND4, GPX1, PTPN11, DBT, MT-CO2, MDH2, PRDX5, MT-ATP6, MAVS, NDUFA11, PDSS1, RCC1L, MRPS27, ETFB, MGST3, WARS2, RMDN1, SLC25A1, PLGRKT, ATP5F1B, DCXR, ALDH1B1, NUCB2, SDHD, ALDH1L2, FASTKD4, HSD17B8, ECSIT, IDH3A, MTPAP, UQCRC1, NDUFB8, HIBADH, METTL15, SLC25A24, MRPL45, AKR7A2, OXA1L, TXNDC12, NUBPL, OMA1, MRPS23

Column: JCB_202305087_TableS2.xlsx-STOML2_KO_HS_Pellet-Gene_names
Genes (315): P4HB, RPS18, MOGS, HSPA8, HSD17B10, TOMM70, FKBP4, CKMT1A, MRPL16, SUCLA2, TPI1, MRPL47, MRPL49, OGDH, NDUFS3, HDHD5, DDX28, SLC25A1, FKBP8, TIMM23, MRPL22, GRSF1, SAMM50, PNPT1, CYB5R3, MTPAP, RPUSD3, HSPA9, RPL30, NNT, RPN2, SLIRP, MRPS17, MRPL46, VIM, MYH10, NT5DC2, DNAJA3, MYH9, TFB1M, SLC25A3, SFXN1, ECHS1, PRDX2, NME2, ETFA, RPS15A, UBA1, ACTB, ETFB, MRPL9, IMMT, GADD45GIP1, AK2, SCO1, SCO2, NOP9, TOP3A, ATP5MK, MRPS25, PRDX4, VDAC1, DLST, SLC25A10, TIMM50, FEN1, MYG1, SDHB, TIMM44, RAB11B, PTCD3, HYOU1, GPD2, MRPS33, RUVBL2, PDHA1, PLS3, PKM, RPL10A, ALDH2, RPSA, MRPL41, CHCHD3, DNM1L, ACAA2, MRPL1, TIMM13, GRPEL1, MRPS11, MRPS18A, HSP90AB1, MRPL20, MRPS34, SDHA, MRPS23, NDUFA8, HSPD1, MT-CO2, RAB35, PDIA3, ACOT7, ALDH3A2, APEX1, ACOT9, PGAM5, MRPL13, IDH3A, ATP5PO, HK1, CANX, DNMT1, MTHFD1, PPP1CC, ATP5F1B, SLC25A6, TRMT10C, SLC25A13, PARP1, CLTC, ACOT1, MRPL3, ACAT1, MRPL15, TRABD, RCN2, DAP3, VDAC2, CLIC4, PCMT1, UTP23, MRPL11, KARS1, PHB2, NIPSNAP2, P4HA1, OAT, TOMM34, AIFM1, IARS2, CNP, ATIC, MRPS9, MRPL55, CALR, PUS1, BSG, ATP5PD, NDUFA13, MMAB, EPRS1, LRRC59, TFAM, RACK1, HSPA5, RPL15, ABCD3, MRPL4, AP2B1, HSP90B1, MRPS2, TSFM, SND1, ELAC2, ATP5F1A, LRPPRC, VWA8, TMEM126A, CLPB, MRPS28, MRPL45, RPS14, MRPL34, GLS, RPL8, SLC25A4, EXD2, MRPL28, MRPL43, AARS2, PRDX3, ATAD3A, VARS1, RPL35A, HADH, MRPL48, MRPS27, MRPS7, HAX1, OCIAD1, TUBB, MTCH2, ACTN1, DNAJA1, IDH3B, YARS2, HADHA, RPL34, AFG3L2, UQCRC2, RPL3, OGT, RPLP2, NDUFB10, SRC, MRPS21, CS, MRPS12, RPL6, RPS8, C1QBP, NOL7, AGK, MRPS18B, MRPL27, MRPL2, COQ8A, MRPS15, MRPL17, SLC25A11, SPART, GAPDH, MRPS10, YME1L1, COX4I1, PAICS, MRPS31, MRPS35, CDK1, DARS2, MRPL40, RAI14, SRBD1, NDUFA9, OPA1, MAPK1, MTHFD1L, GJA1, ALDH18A1, ME2, PYCR2, MRPL37, DLD, CLPX, YWHAE, TUFM, PDHB, MRPL38, LONP1, PPIB, HNRNPK, TRAP1, MICU1, MRPL39, MRPS24, DCXR, GPAM, MRPL21, ATP5F1C, SLC25A5, ATP6V1A, MRPS6, RPL18A, DLAT, MDH2, TOMM40, MRPS5, ENO1, HADHB, MRPL57, TFRC, ATP5PB, YWHAZ, GOT2, SHMT2, TEFM, BAG5, MRPL44, ATPAF1, RPL10, PRDX1, SUPV3L1, SARS2, FDPS, DHX30, LIG3, RPS3, MTX1, PPIF, UQCRC1, MRPL23, POLRMT, TYMS, FBXO7, MCAT, MRPS22, FLAD1, AP2M1, STAT3, PNKP, PHB1, ACSL3, SFXN3, RPL5, BAG2, SSBP1, MRPS26, EEF1G, MRPL24, MRPL12, ACLY, RPS9, VDAC3, HSPE1, RMDN3, TIMM21

Column: JCB_202305087_TableS2.xlsx-HAX1_KO_HS_Pellet-Gene_names
Genes (307): DNM1L, COQ8A, NIPSNAP2, ATP5PB, ACBD3, ALDH2, DNMT1, HSPA9, TARS2, ATP6V1A, ABCE1, STAT3, GAPDH, RPL34, RHOA, HSP90AB1, PTCD3, ENO1, MRPS23, COXFA4, NDUFA6, OXCT1, GOT2, HDHD5, PCMT1, CALR, SFXN1, NDUFA9, NDUFS2, RPS8, SLC25A11, SND1, COASY, MRPS2, TPI1, RPL10A, OGT, SCO2, HADH, RPS14, ABCB7, MRPL22, IMMT, BAG2, ALDH7A1, RAB35, FECH, SPART, MRPL39, PAICS, CKMT1A, PDK3, SLC25A5, ECH1, DNAJC11, YWHAE, ME2, BPNT1, MRPL11, ACOT9, MRPL49, C1QBP, NTHL1, EEF1G, AK2, RPL18A, POLDIP2, PLS3, GJA1, NT5DC2, LONP1, HSP90B1, RHOT2, MRPL41, RAB11B, PRDX1, TRABD, NUDT19, LETM1, MCAT, NME4, SLC25A22, PTRH2, RPL3, ALDH3A2, CDK1, RPL8, CYB5R3, KARS1, MRPS7, CANX, SCP2, ATAD3A, MTHFD1, PYCR2, PDHB, PPIB, DLAT, ALDH18A1, MRPS27, ACAT1, SUPV3L1, MLEC, RPN2, HADHA, MGST3, CLTC, OPA1, DAP3, FLAD1, GPAM, ATP5F1A, MRPL1, OCIAD1, ATP5MF, RPL30, FKBP8, PRDX2, MRPS17, VDAC2, ATP5F1C, LRRC59, PITRM1, RPS3, HK1, VDAC1, VARS1, MRPS30, ATPAF1, SLC25A4, ACSL3, ATAD3B, MTPAP, RPL10, ATP5F1B, RPS15A, POLRMT, RPL6, SLIRP, CPT2, DNAJA3, SUCLA2, SLC25A3, MRPL34, TRMT10C, RCN2, CLIC4, MRPL21, PHB2, TIMM44, TUBB, PGK1, AFG3L2, TIMM13, HSPD1, RPL5, RACK1, CLPX, SAMM50, MRPS9, PRDX4, TIMM23, ACLY, RPL35A, FKBP4, HNRNPK, NOP9, RUVBL2, TYMS, COMT, HADHB, MRPS25, VDAC3, TSFM, NME2, ECHS1, AIFM1, TOMM40, STOML2, IDH3A, EXD2, ABCB10, FASTKD4, CNP, ETFA, VIM, OAT, YRDC, SCO1, RAI14, PKM, P4HB, ABCD3, RPLP2, SARS2, BSG, MRPL38, ATP5MG, MRPL4, MAPK1, AGK, DLST, TFRC, MCCC2, CS, MRPS6, MRPS22, SLC25A6, HSD17B10, AK4, MDH2, SLC25A13, PPP1CC, MTCH2, ACOT7, FKBP10, MRPS34, PDE12, HSPA8, LIG3, TUFM, RPS9, MRPS26, ETFB, DLD, P4HA1, APEX1, OGDH, SRBD1, COX15, PNPT1, PTPN11, AARS2, ATAD1, CLPB, DHX30, AP2M1, TFAM, YME1L1, COX4I1, AP2B1, ATIC, ATP5MK, MRPL13, HSDL2, FEN1, ECI2, NOL7, PPIF, YWHAQ, EPRS1, NIPSNAP1, GRSF1, MYH10, SLC25A1, GFM1, PRDX6, GLS, PDHA1, FHL1, YARS2, TEFM, TIMM50, PARP1, YWHAZ, SHMT2, HSPA5, PRDX3, TRAP1, MICU1, NNT, MRPL14, UBA1, MRPS16, ACSL4, RPS18, MRM3, SSBP1, HYOU1, MYH9, MTHFD1L, DNAJA1, MRPS31, RMDN3, PGAM5, PMPCA, SARM1, ATP5PO, PHB1, SLC25A10, NDUFS1, MRPL40, RPL15, MRPS35, SDHA, PDF, LRPPRC, TIMM21, PDIA3, AK3, MRPL10, IDH3B, RPSA, MRPL12, HSPE1, DARS2, ABCF2

Column: JCB_202305087_TableS3.xlsx-CLPB_KO_-HS-Gene_names
Genes (630): TXN2, TUBB, APEX1, ATP5F1B, FAHD1, AARS2, EMC2, MRPL15, MRPS22, PTRH2, PDHA1, MPV17L2, ABCB10, MRPS23, P4HA1, RAB35, MRPS35, HSPA9, CCDC51, GSR, NNT, HADH, BCKDHB, IMMT, SCCPDH, TXNRD2, GHITM, ATP5PB, LSS, PDHB, MTIF2, SLC25A5, ACO2, DHRS7B, MRS2, BPNT1, NAXE, UQCC2, NDUFA11, DLST, PTCD3, IVD, ACAD9, ALDH3A2, HK2, MPC1, MRPL40, MRPL43, TIMM21, ACAA2, RHOA, TOMM34, UQCRC1, LRRC59, TIMM50, OPA1, BCKDHA, ACADSB, ISOC2, ACAA1, NDUFB10, CLTC, ALDH4A1, IBA57, TDRKH, SH3GLB1, TM9SF4, ETFA, TIMM13, TMTC3, ACADVL, ACOT13, RAB11B, POR, COX6B1, RMND1, ATP5MK, MRPS26, CARS2, MTHFD1, MPC2, MUL1, ATP5ME, YWHAZ, SLC25A13, FDX1, BAG2, DHX30, KGD4, PTPN11, GCAT, OCIAD2, MRPL14, SCP2, MRPS18A, CLIC4, ABHD10, HADHB, TACO1, MICU1, PCMT1, TMEM11, DNM1L, TRAP1, PSEN1, TMEM126A, OGDH, ALDH5A1, SMDT1, SPTLC2, CYCS, RPL34, MRPL47, MRPL16, TMEM14C, SDHA, EEF1G, RPS3, RPUSD3, GPT2, ECSIT, PHB2, HSD17B10, UQCR10, NME2, SUCLA2, ASS1, MTPAP, GRPEL1, AGK, MRPL38, PCK2, PRDX3, XPNPEP3, YME1L1, TFRC, MRPS33, FASTKD5, PRORP, STOML2, SLC35E1, NDUFA10, SUPV3L1, HSDL1, CYC1, PARK7, MRPS18B, C8orf82, TMX2, TIMM29, MRPL21, SLC25A4, MRPL10, FASTKD4, CPT2, RPS8, TARS2, ATPAF1, NDUFS1, HNRNPK, CS, COX6C, HYOU1, MCAT, GUK1, SDHC, P4HB, CLPX, NDUFB3, ME2, COQ9, ATP6V1A, IDH2, MRPL20, NDUFV1, MRPS31, ECI1, BPHL, SLIRP, SOD2, TOMM40, LETM1, ASAH1, MRPL1, SSBP1, HSPE1, DNAJA3, LARS2, NDUFAF6, SLC25A11, TFAM, GADD45GIP1, MRPS30, ETFDH, NME3, NADK2, AK3, SLC25A24, TIMM22, MRPL23, RPS18, MGST1, NDUFAF2, RACK1, FKBP4, SARM1, MRPS12, ACOT1, PDHX, NDUFS6, DLAT, MYH9, SLC25A19, LAMC1, MRPS6, NDUFS4, MRPS17, COX11, TOMM70, UQCC1, MRPL17, ACOT9, ARG2, NDUFA12, COX5A, ACSL1, PRDX1, ABCE1, OAT, RIDA, ELAC2, PKM, IDH3A, RPS9, MT-CO1, RUVBL2, NFS1, RDH13, RPL15, UBA1, COX4I1, NDUFB5, MDH2, SUCLG2, ACAT1, VDAC1, ATP5F1C, RPL30, ACBD3, ATAD3B, IARS2, PGRMC2, HK1, TPI1, AASS, ALDH18A1, NUDT19, NDUFA13, SLC25A3, DARS2, MRPL3, HIBADH, HSPA8, PPOX, PLS3, TIMM23, SND1, MRPL28, BCAT2, MRPS5, ETFB, TOMM22, RPSA, SAMM50, COMTD1, SOD1, CLPP, MRPL27, MTX1, CNP, PTPMT1, COQ5, MRPL46, PRDX5, MRPS2, RARS2, POLRMT, PPA2, ATIC, SCO2, MRPL41, SHMT2, CRYZ, FDXR, ACSS1, ECI2, YARS2, COX15, COA6, GCSH, PTGES2, PYCR1, MRPL58, LAP3, MFN2, BNIP1, FKBP10, RPL18A, PMPCA, VDAC2, TRMT10C, ABCD3, MTARC1, SMIM12, MRPS21, MIPEP, HSDL2, NDUFB8, PSMB3, NDUFA2, RPS14, ATP5F1A, AFG3L2, ACSL3, ACTN1, MT-ND4, ACSL4, FTH1, PPP1CC, ACSF3, NT5DC2, MT-ND5, SARS2, MTX3, GSTK1, HIGD1A, PDE12, SPART, PGAM5, MTARC2, MRPL4, ECH1, EARS2, HACL2, MTFP1, HSP90AB1, MMAB, PIN4, SLC25A12, DCXR, NDUFS7, COX5B, TUFM, HIBCH, AKAP1, ALDH6A1, UQCRH, MRPL39, AIFM1, SUCLG1, RMDN1, MRPL37, GRSF1, PGK1, CISD1, MRPL55, RCN2, MRPS24, FASTKD2, UQCRB, PPIB, FKBP8, CYB5B, MYH10, MLEC, NDUFB4, PDIA3, DNAJC19, NDUFA5, MYO19, MCU, MRPS34, RPL35A, DNAJC11, SLC25A15, NDUFB6, CDIPT, MRPS28, MTX2, GPD2, PITRM1, COQ8A, TSFM, FKBP11, MRPL24, AP2B1, YRDC, ROMO1, MCCC2, HADHA, DBT, ATP5PD, RHOT2, SCO1, TPP1, GCDH, HIGD2A, WARS2, APOOL, SYNJ2BP, AGPAT5, DCAKD, ACLY, NDUFB9, SDHB, PYCR2, MRPL49, NDUFS3, YWHAQ, LIG3, COA7, PDK1, ATAD1, PPIF, MAVS, MRRF, PHB1, FHL1, FIS1, RPL3, PNPT1, MTCH2, HSPA5, HTRA2, MRPL9, GTPBP10, RHOT1, COASY, OXCT1, MRPL32, NDUFAF4, NDUFS2, ALDH1B1, LMAN1, MRPS9, SLC25A22, NIPSNAP3A, MRPL48, ARMC1, UQCRQ, SFXN4, NDUFAF1, MRPL53, PRDX4, C1QBP, DUT, ENDOG, MRPL34, ALDH7A1, MMUT, YWHAE, MRPL2, NIPSNAP2, EMC8, SLC25A10, ALDH2, ATP5PO, MRPL45, RPL5, CDK1, YIF1B, MRPL44, RPL8, CPOX, ATP5MG, CANX, SLC25A1, IDH3G, RPL10A, PRDX6, PMPCB, SPRYD4, COXFA4, SPCS2, PAICS, KIAA2013, MRPL19, COA1, MRPL30, DHODH, SLC27A2, HARS2, DNAJA1, APOO, AK2, EPRS1, TRABD, GOLPH3, POLDIP2, ACADM, MT-CO2, FH, GOT2, HAX1, SPG7, MTCH1, MRPL13, VAT1, VIM, MRPS25, NDUFAF3, PUS1, RPL10, RAI14, ECHS1, HSPD1, TMEM65, AK4, PARP1, GFM1, MAPK1, LYPLA1, TOMM20, RPL6, CHCHD4, HDHD5, RPN2, FLAD1, MRPL22, COMT, MTHFD1L, GLRX5, PLGRKT, CKMT1A, ATAD3A, BSG, RDH14, MACROD1, PDK3, ATP5MF, VDAC3, NDUFAF7, FAM162A, MARCHF5, BCS1L, DAP3, ENO1, SLC25A6, TYMS, L2HGDH, TXNDC12, MTHFD2, ABCF2, ACOT7, SLC25A32, MOGS, TST, TAMM41, OXA1L, LONP1, BAX, MRPS27, NIPSNAP1, FEN1, ARMC10, OGT, DNAJC5, NDUFA8, VWA8, GRPEL2, MRPS16, DNMT1, DLD, BRI3BP, MICU2, NME4, NDUFA6, CYB5R3, RPS15A, DHRS7, UQCRC2, MRPS7, ABCB7, TMEM70, MRPL12, MT-ND1, NDUFA7, CHCHD3, GAPDH, CISD2, NDUFV2, SFXN1, AP2M1, IDH3B, OCIAD1, CALR, MRPL11, ATP5IF1, NDUFB7, ECHDC1, TIMM44, HCCS, NDUFS8, PRXL2A, SLC25A21, GLS, TIMMDC1, ALDH9A1, MFF, DHTKD1, MRPL51, CYB5R1, LRPPRC, RMDN3, KRAS, TIMM17B, HSP90B1, VARS1, MGST3, NDUFA9, KARS1, ATP5F1D, NDUFS5, MIMS1, ABHD11, PC, STAT3, FECH, MRPS11, PRDX2

Column: JCB_202305087_TableS3.xlsx-CLPB_WT_-HS-Gene_names; JCB_202305087_TableS3.xlsx-CLPB_KO_HS-Gene_names; JCB_202305087_TableS3.xlsx-CLPB_WT_HS-Gene_names
Genes (626): MRPS27, TFAM, SUPV3L1, GCDH, RIDA, OAT, FKBP8, UQCRH, ATP5PF, MRPL57, TFB1M, HDHD3, AK3, MTPAP, MTX2, TARS2, NDUFB10, SLC25A19, LAMC1, MIPEP, COQ9, ACSF3, ABCB6, MRPL52, IDH3G, ACAA2, TXNDC12, PREPL, LARS2, PDK2, MRM3, HSPE1, PCCB, RUVBL2, MRPS14, HADH, SARS2, FEN1, IDH2, GFM2, ACSF2, MCCC2, MRPL12, LAP3, UQCRQ, AK4, QRSL1, MT-ND1, MRPL16, TIMM21, NDUFA8, MRPL53, NDUFA2, DNAJC19, ACSS1, NIPSNAP3A, SLC25A4, STAT3, ATAD3A, BCS1L, MRPL46, SLIRP, MRPL48, ACAD11, MAVS, ME2, CISD1, DIABLO, PARP1, MRPL49, HADHB, POLRMT, ATP5F1C, GATC, ABCB7, MRPL17, SLC25A1, MMAB, PDE12, MRPL41, NDUFAF6, NDUFV1, AK2, ISCU, MRPL21, DNAJC11, MRPL42, RHOT2, ATP5ME, KYAT3, MRS2, MRPL2, NDUFB8, DCXR, GCSH, MRPS2, SLC25A24, NDUFA3, DLD, MRPS5, SAMM50, COQ5, SPG7, ERAL1, TRMT10C, HDHD5, MRPL58, PYCR2, PPIF, NDUFA5, LONP1, NNT, UQCRC1, NDUFAB1, NDUFC2, GSTK1, NLN, BCKDHA, NSUN4, IVD, ALDH5A1, HIBCH, CKMT1A, MRPS35, AUH, DHX30, ALDH2, PCCA, MIX23, HEBP1, MRPL1, OGDH, NT5DC2, NDUFS5, YBEY, TMEM126A, MRPL14, MRPS23, TEFM, MYCBP, GATB, PYCR1, FDXR, ECSIT, TMEM70, GHITM, GDAP1, PDHX, LRRC59, GLRX5, OGT, MRPL39, OMA1, DNM1L, NDUFS8, AKR7A2, OCIAD1, BLOC1S1, COX4I1, MTX1, CHCHD3, UQCRB, UQCC1, ELAC2, GFM1, TIMCC, COQ8B, AGK, CMC1, COX7A2, KRAS, ABAT, CALR, VDAC1, MRPL38, SH3GLB1, NDUFA9, GTPBP10, SHMT2, TMEM65, SCP2, GADD45GIP1, MRPL33, AGPAT5, PTCD1, ECH1, DAP3, SCO1, RAB35, ECI2, COX5A, LACTB, AKAP1, CYB5B, COQ3, FDX2, GOLPH3, LRPPRC, VWA8, ACADSB, NDUFAF1, SDHAF3, CHCHD6, FHL1, YME1L1, IARS2, GRPEL1, TMEM11, NDUFS6, UQCC3, ECHDC1, DNAJA3, EMC8, CLPP, MTARC1, CRYZ, TIMM50, MRPL54, TXNRD2, MRPS22, GSR, STX17, PDF, ALDH18A1, SIRT5, MRPL10, SDHB, MRPS28, FAHD1, ACAT1, ABHD10, RCN2, NOA1, CARS2, ENDOG, GTPBP3, NFU1, MTCH1, PPA2, ETFDH, RMDN3, ATP5F1D, UQCRC2, SRC, NIF3L1, PRDX5, MRPL24, ATP5MG, ETFB, MRPL40, BNIP1, APOO, TIMM44, MT-CO1, RMDN1, OCIAD2, MRPS16, BOLA3, MRPS12, CHCHD4, MRPS24, NFS1, NDUFB5, FIBP, GUK1, YARS2, MRPL13, MRPS21, MICU1, PHB2, MARCHF5, HIBADH, PITRM1, SLC25A12, NDUFAF3, LYRM4, PRORP, SDHC, COX19, TIMM8A, IBA57, MRPL45, MRPL18, NARS2, MRPS11, VDAC3, SUCLG1, BAK1, WARS2, FXN, MT-CO2, TIMM17A, THNSL1, CPOX, ABHD11, RAB11FIP5, SLC25A21, CCDC51, PDP1, NDUFA13, MRPS9, FLVCR1, PTCD3, OXA1L, APOOL, MSRB2, PDK3, CYB5R3, GPAM, DUT, SLC25A15, RMND1, TOMM34, CMC2, ATP5PD, OXCT1, MRRF, SLC25A32, RHOT1, SSBP1, RCC1L, FASTKD5, P4HB, GCAT, TRNT1, ALDH7A1, METTL15, NDUFV2, NLRX1, MTERF3, SLC25A11, NDUFV3, ACOT9, CLIC4, TRAP1, MGME1, MYO19, MCAT, HSD17B8, NDUFA10, ECHS1, MTCH2, GJA1, NUDT9, MRPL19, TACO1, STOML2, FDX1, FAM162A, MACROD1, NDUFS7, UNG, COQ8A, MRPL27, L2HGDH, HSPA9, PGAM5, HSDL2, PDK1, HADHA, MCU, MT-ND4, FECH, HINT2, HAX1, MRPL4, NDUFAF2, MRPS17, MTFR1, BCKDK, GFER, MRPS18A, PRDX3, PTPN11, MYH9, TOMM22, NDUFB1, OPA3, MRPS31, SQOR, POLDIP2, MRPS25, ATPAF1, MCCC1, HSPD1, NAXE, UQCR10, MMUT, MRPS34, FH, ACADM, ATAD3B, ISOC2, LYRM7, COA4, SLC30A9, SDHA, FKBP10, MRPL23, CPT2, PHB1, TIMM8B, COX7A2L, MRPL50, IDE, HCCS, GLS, TIMMDC1, HNRNPK, GPD2, TOMM40, PCK2, PARS2, TRUB2, DLAT, MTHFD1L, ATP5PB, VARS2, PMPCB, MRPS6, NDUFB4, ALDH6A1, TOMM20, RPUSD3, GRPEL2, MDH2, COA7, ETHE1, PMPCA, SLC25A3, TOMM70, MRPL43, MRPL3, NDUFB11, DARS2, NDUFS3, MTFP1, HAGH, DHTKD1, CYC1, MRPL15, ATP5MF, HARS2, GRHPR, PNPT1, TST, ATP5F1A, TTC19, ECI1, PPOX, CNP, CLPX, XPNPEP3, MARS2, SLC25A5, MTIF2, NDUFA11, NDUFA6, POLG, COA5, NDUFS2, HSCB, NME4, SLC25A6, TFB2M, SLC25A22, TIMM13, MRPL47, MRPL37, HSD17B10, MRPS10, UQCC2, BCAT2, ACAD9, MRPL28, PNKP, SDHD, TAMM41, CYCS, AFG3L2, ACADVL, ACLY, NDUFB7, CHCHD5, PIN4, AASS, OPA1, PUS1, AIFM1, COX11, HTRA2, CLUH, MFN1, EARS2, MRPL35, COA3, GPX1, VDAC2, LETM1, SOD2, PRDX4, SMDT1, BAX, DLST, GLDC, FIS1, COQ6, NAPG, MRPS7, UBA1, NDUFB9, C1QBP, KGD4, MRPS30, ALDH4A1, MRPL32, QTRT1, ARG2, NUDT19, TXN2, CDK1, PTRH2, MRPL22, TRMT11, GUF1, MRPL55, MTFR1L, NDUFAF4, DDX28, MRPL11, KARS1, COX15, PC, ATP5F1B, FASTKD2, TYMS, SCO2, MT-ATP8, MRPL44, RARS2, C8orf82, YRDC, DHODH, GPT2, FASTKD4, NDUFB3, COX6C, TUFM, FOXRED1, TRIAP1, MTARC2, NIPSNAP1, COX6A1, PDHB, MFN2, COX5B, FKBP4, ACSL1, NIPSNAP2, NDUFS4, ATP5PO, PDHA1, TSFM, MGST3, TIMM9, ACOT7, SFXN1, GLOD4, AARS2, MRPS18B, MFF, COA1, PISD, CS, NDUFAF7, RTN4IP1, MRPL51, NDUFS1, PDPR, IDH3B, ACO2, NDUFA12, MPST, NUBPL, SFXN4, TRMU, MUL1, FLAD1, COA6, MRPS15, LYRM2, SLC25A10, PARK7, ARMC10, SUCLA2, NDUFB6, MICU2, ALDH3A2, SYNJ2BP, IMMT, MRPL9, IDH3A, PTGES2, MALSU1, APEX1, ISCA1, GOT2, NADK2, RPS3, ALDH1B1, ABCB10, LIG3, BCKDHB, COX6B1, SUCLG2, MRPL20, ALDH9A1, MPC2, DNMT1, GRSF1, NUCB2, DBT, MTHFD2, PAICS, SLC25A13, ETFA

Column: JCB_202305087_TableS3.xlsx-STOML2_KO_HS-Gene_names
Genes (819): ACO2, MECR, LAMC1, ACSL3, NDUFB6, DUT, COX7A2, IBA57, PISD, TIMM17B, MTHFD1L, USP30, TOMM22, HADHB, CKMT1A, MRPL9, SCO1, COA6, ABCB10, ISCA1, COX17, ANXA6, SFXN1, CLTC, PLS3, ATP5F1C, RMDN3, SDHAF3, DNAJA1, MPC2, MCUB, P4HA1, OPA3, MRPL19, HDHD5, GLS, SARM1, LYRM7, GSR, MAOA, CYB5A, SQOR, EMC2, MIX23, POR, AKR7A2, ALDH3A2, ACOT8, PTCD1, DNMT1, NDUFB4, IDH3G, MRPL20, MCCC2, GLRX5, TSPO, MRPS24, CHDH, BAG2, NDUFC1, NSUN4, MAPK1, PRDX6, RHOA, VARS1, ARMC10, COMT, PDSS2, PSAP, MRPL21, GCAT, RHOT2, ISCU, RPL30, CPOX, SUCLA2, TIMM29, MT-ND1, NADK2, COQ6, MRPS25, MRPS7, PARP1, CHCHD6, PPOX, EXD2, GRPEL2, LETMD1, SLC30A9, MTCH2, CHCHD4, MRPL28, HDHD3, MRPL43, CBR4, PGRMC2, MT-CYB, COX5A, TOMM5, SSBP1, OXCT1, SDR39U1, NLRX1, COX20, PARS2, MRPL46, ETFA, PPIF, OCIAD2, RPLP2, SH3GLB1, DIABLO, NME4, ALDH1B1, GATB, COQ5, C8orf82, TIMM8A, GOLPH3, PCK2, TIMM44, YME1L1, MRPS12, GAPDH, PCCB, GRPEL1, PTGR3, IARS2, NNT, SMIM12, RPSA, HTRA2, RCC1L, MRPL14, YWHAQ, GFER, ACTN1, ASAH1, PGAM5, TEFM, SUPV3L1, GTPBP3, MPV17, HSDL1, RPN2, COX7A2L, RTN4IP1, OSGEPL1, GRHPR, ACADS, HCCS, FDX1, FKBP8, CNP, GPT2, SLC25A24, ATP6V1A, DAP3, YBEY, PPA2, BAK1, MRPL11, PRORP, NDUFB2, BRI3BP, TMTC3, HINT2, SLC25A3, MTRF1, SLC25A6, HADHA, ACSS3, NUDT9, TIMCC, ABCE1, ATP5F1A, NDUFAF2, GATC, ALDH6A1, GUK1, ACSF3, COX18, TRMU, TOP3A, CLPB, MLYCD, VWA8, MLEC, PITRM1, TMEM65, RARS2, ACSL4, NDUFB1, TOMM40, MRPS31, HSPA8, MT-CO3, MT-ND5, POLG, OAT, MTFP1, MRPS2, TSFM, SDHA, NDUFS2, HSDL2, PRDX1, PHB1, LSS, MT-CO1, ACOT9, MRPS15, HEBP1, FLAD1, XPNPEP3, RPS15A, RPS9, FAM162A, ATP5PD, AK3, P4HB, COX6B1, NDUFA5, MRPL58, BPNT1, NDUFA9, FLVCR1, ATAD3A, NDUFA8, ATP5MF, RPS18, MRPS18C, EPRS1, BAX, APOOL, UBA1, SRC, TXNRD2, ACP6, ACSF2, HIBADH, MYH9, SARS2, MT-CO2, ETFDH, MRPL34, LRPPRC, RACK1, NUDT19, UQCRC1, HSD17B8, ECI2, NDUFS1, TDRKH, CISD1, MTHFD1, MYO19, AIFM1, EXOG, COA4, SUCLG1, PDHA1, TM9SF4, NDUFB11, AKAP1, MRPL22, AP2M1, TAMM41, ABCB8, BCS1L, RMDN1, LMAN1, NFS1, ACOT13, TMEM70, SPTLC2, PNPT1, NDUFC2, MCU, PTCD3, TOMM34, SUCLG2, FECH, LARS2, MYG1, OXNAD1, MRPS11, SPR, PNKD, FASTKD4, TIMMDC1, MRPS16, POLRMT, KGD4, MRM1, MTCH1, HSD17B10, MRPL1, SLC25A19, ENO1, NDUFA3, ECI1, MT-ATP8, BCKDK, ISOC2, MT-ATP6, ATPAF2, SLC25A13, CYB5R3, PDPR, NDUFS7, PPIB, VDAC2, IVD, NDUFV1, LAP3, NDUFB9, METTL15, MRPL49, NUCB2, MRPS34, FASTKD5, OMA1, MRPS14, TMEM126A, FTL, MGME1, MTX3, AGPAT5, RPL35A, CANX, MPST, CDK5RAP1, GPD2, ERAL1, PUS1, GFM2, MRPL40, PRDX4, RDH14, VAT1, SCO2, FDX2, MRPS30, OXA1L, COA3, PCMT1, NDUFB5, NDUFS5, ATP5F1B, PDHX, GADD45GIP1, GLDC, MYH10, MFN1, MRPS21, AP2B1, COXFA4, DHTKD1, DNAJA3, SLC27A2, TUFM, OCIAD1, COA1, GTPBP10, COA7, FASTKD3, TIMM10B, FDXR, SLC25A22, OGDH, HARS2, NDUFB10, ACLY, KARS1, SPRYD4, MRPL57, HAX1, TIMM13, TRAP1, ALDH7A1, TARS2, MAVS, MRPL17, NDUFAF7, MARS2, CRYZ, VDAC1, SPART, MRM3, AKR1B1, MRPL35, FARS2, MICU1, MTO1, COX6C, ATAD1, C1QBP, MRPL12, MRPS23, STX17, MRPL37, MRPS27, LACTB2, MPC1, MRPL2, AK4, APEX1, MICU2, DTYMK, RCN2, NIPSNAP3A, NDUFA12, FH, PKM, ME2, RPL5, MFF, FASTKD1, MRPL16, GCDH, PIN4, YRDC, FDPS, SYNJ2BP, MRPL48, HSPE1, NDUFB7, EARS2, TFB1M, FHL1, KIAA1191, MRPL27, UQCRQ, MTFR1L, HYOU1, YARS2, DCAKD, MOGS, RPL6, MTX2, MRPS9, CHCHD3, BCKDHA, COX15, ECH1, YWHAZ, CYCS, NIPSNAP1, PRDX3, MTARC1, BOLA3, COQ9, SLC25A15, SDHC, NDUFAF3, NDUFAF1, NUBPL, SCP2, TMEM160, SLC25A30, FOXRED1, SLC35F6, SCCPDH, MRPL4, MCAT, NME3, MTARC2, CYB5B, CARS2, MIMS1, PDIA3, CYC1, DNAJC19, BPHL, ETHE1, ALDH2, CLPP, MACROD1, NDUFAF4, FASTKD2, NDUFV2, ELAC2, PYCR1, FTH1, HSPA9, TFRC, KYAT3, COQ8A, SDHAF2, ACADSB, AK2, WARS2, MRPL55, ATP5PO, GPX1, NDUFS6, MRPL39, HNRNPK, MDH2, PC, ACAT1, EEF1G, DBT, DDX28, LYPLA1, DLAT, SNCA, MRPL23, DBI, SLC25A11, DHRS7B, PTGES2, SLC25A4, ECSIT, COX5B, GCSH, SLC25A12, IDH2, SOD2, SFXN4, MGST3, MRPS26, ATP5MG, TMEM177, CLUH, MRPL3, ACADVL, SLC25A5, COQ3, IDH3B, NDUFA11, LYRM4, POLG2, AARS2, PMPCB, UQCC1, MRPS5, L2HGDH, ATP5F1D, NDUFS8, SDHAF4, AUH, MRPS18B, ISCA2, UQCC2, ALDH5A1, DLD, RHOT1, PDK2, RPL15, SLC25A25, NDUFS4, TIMM21, POLDIP2, DLST, PDF, DNAJC11, SFXN3, RPL8, DCXR, LACTB, MRPL13, APOO, TIMM8B, RBFA, PDP1, MRRF, NOA1, TOMM70, UQCRC2, EMC8, ACSL1, ARG2, GSTP1, MIEF1, BCKDHB, MMUT, PDHB, IDH3A, TOMM20, PMPCA, MTPAP, CDIPT, ATIC, PYCR2, FEN1, NARS2, ATAD3B, ATP5PF, MRPL24, BCL2L13, DMAC2, PHB2, MMAB, SURF1, MFN2, DGLUCY, MTIF2, COQ8B, LRRC59, ACSS1, CMC2, TST, SLC25A1, ACAA1, PLGRKT, ABCB6, DNAJC5, MRPL10, COX4I1, RAI14, METTL8, MRPS17, DHRS7, NME2, DNM1L, SNAP29, ALDH4A1, MRPS10, PTRH2, CHCHD5, MRPL15, MGST1, MRPL44, GRSF1, MRPL47, MRPL41, RPUSD4, SPCS2, MTIF3, MTRFR, PCCA, NLN, HACL2, YWHAE, RPL18A, FXN, TTC19, FHIT, PNPO, TIMM10, CCDC51, MUL1, NDUFB8, ABCD3, SLIRP, COA5, MIPEP, HAGH, QTRT2, GTPBP6, TIMM50, SLC25A10, HK1, MTHFD2, RPS14, NDUFAF6, RPS8, COX19, HSCB, VPS13A, PAICS, ABCB7, HADH, HSPA5, PDK3, HSP90AB1, CLIC4, MRPS22, NT5DC3, CISD2, PTPMT1, SND1, GSTK1, SDHB, ASS1, ABHD10, THEM4, NT5DC2, RUVBL2, GJA1, AASS, PARK7, PRDX2, TRMT10C, MRPS33, METTL17, MRPL50, VARS2, MYCBP, TXNDC12, SDHAF1, THNSL1, MIMS2, TIMM9, RAB11FIP5, ABHD16A, PXMP2, QTRT1, DHODH, ATP5PB, MTFR1, LIG3, PRDX5, BSG, FKBP10, ACAD9, NDUFA7, MT-ND4, MTX1, DARS2, CDK1, HIBCH, SHMT2, MARCHF5, MRPL53, ATP5IF1, DMAC1, ETFB, MRPS18A, COX11, NAXE, CRAT, CPT2, MRPL18, BCAT2, NDUFA6, NIPSNAP2, ACAA2, FKBP4, HSPD1, HSP90B1, GOT2, TXN2, LETM1, FKBP11, IMMT, TUBB, CLIC1, RPUSD3, ATP5ME, NDUFA13, PTPN11, KRAS, ALDH18A1, ABHD11, NDUFS3, ECHDC1, CALR, SOD1, TRNT1, PDE12, SAMM50, CLPX, MRPL51, AGK, ALDH9A1, SPG7, NDUFAB1, TRIAP1, MRPS6, RPL10A, NFU1, NDUFA10, GM2A, GHITM, FAHD1, TFAM, NDUFV3, RPL3, ARMC1, TFB2M, GLOD4, CS, CMC4, COQ7, PLPBP, CYB5R1, PDK1, MALSU1, RPS3, DHX30, MRPL42, RDH13, RPL10, PGK1, VDAC3, ACAD11, LONP1, UQCRB, ECHS1, GFM1, AFG3L2, MRPL45, ARL2, ACADM, GUF1, ATPAF1, COMTD1, IDE, TRABD, NDUFA2, VIM, TACO1, MRS2, UQCRH, MRPS35, MCCC1, ACBD3, KIAA2013, TPI1, NME6, RAB35, MRPL38, RMND1, OPA1, MRPL32, MRPS28
